Paper: PMC7225354
Source: Rummagene, which extracts columns of genes from supplementary tables. Genes are given as human symbols even where the study used another organism, and not in the table's order.

Column: fphys-11-00332.nxml--Receptor
Caption: highly expressed in various regions of the brain in which they play different roles (**Table 1**)  Neuronal expression and functions of TRPC channelsTRPC1TRPC3TRPC4TRPC5TRPC6TRPC7
Genes (6): TRPC4, TRPC1, TRPC6, TRPC7, TRPC3, TRPC5
